Gene lists read by software from the paper's tables and supplementary files (Rummagene). Names were converted to human gene symbols, whatever the organism studied; row order is not kept.

Genes (9): APC, CACNA1A, CDH1, FOXC1, HOXA10, MGMT, SFRP1, TFAP2A, TWIST1
Column: bcr3420.nxml--Gene
Caption: HER2 amplification and adverse prognostic markers such as high nuclear grade, high proliferation index, TP5**3**  Relationship between methylated genes and previously reported prognostic and predictive factors in ductal carcinoma in situAPCCCND2CDH1CDKN2AGSTP1RARBABCB1FOXC1RASSF1ADLEC1PPP2R2BPTEN

Genes (12): ABCB1, APC, CCND2, CDH1, CDKN2A, DLEC1, FOXC1, GSTP1, PPP2R2B, PTEN, RARB, RASSF1
Column: bcr3420.nxml--Methylated_gene

Paper: PMC3707020
